Source: Rummagene, which extracts columns of genes from supplementary tables. Genes are given as human symbols even where the study used another organism, and not in the table's order.

Genes (10): A4GALT, ABO, B3GALNT1, B4GALNT2, FUT1, FUT2, FUT3, GBGT1, GCNT2, ST3GAL2
Column: main.nxml--Gene
Caption: systems and the associated RBC phenotypes with their distributions among populations is given in **Table 1**  Glycan histo-blood groups (BGs) and responsible genes with blood type distributions among populationsChinaABOFUT3FUT2FUT1GSL, N-/O-glycoproteinGCNT2A4GALTB3GALNT1GBGT1B4GALNT29ST3GAL29

Paper: PMC7117023
